Gene lists read by software from the paper's tables and supplementary files (Rummagene). Names were converted to human gene symbols, whatever the organism studied; row order is not kept.

Genes (6): CALCA, CCL2, CSF3, CXCL10, IL6, IL9
Column: v1.xml-TABLE_1-Unnamed_0

Paper: PMC4733565
